Paper: PMC11373545
Source: Rummagene, which extracts columns of genes from supplementary tables. Genes are given as human symbols even where the study used another organism, and not in the table's order.

Column: ijmsv21p2127s1.pdf-18-Protein_name
Genes (18): ACE, ADAMTS13, AFP, ANGPTL4, BCAM, BRD2, BSG, CCL13, CRP, CXCL1, FSTL3, GOLM1, HGF, HTRA2, ICAM1, IL17B, IL3, MMP8

Column: ijmsv21p2127s1.pdf-19-Unnamed_1
Genes (13): ADAMTS13, ANGPTL4, BCAM, CDH11, CRP, CXCL1, FASLG, GOLM1, HGF, ICAM1, KLK7, MUC1, OLR1
